Paper: PMC10784634 (part 1 of 2)
Source: Rummagene, which extracts columns of genes from supplementary tables. Genes are given as human symbols even where the study used another organism, and not in the table's order.

Column: mmc2.xlsx-proteinGroups_Filtered-Annotate-Gene_names
Caption: Supplementary data 2
Genes (70): ATRN, FGB, ANK1, CFL1, HSPG2, PARVB, CLU, LDHB, SLC4A1, FERMT3, TAGLN2, HBA1, NIF3L1, BCHE, DSP, CDH5, RAP1B, MYL6, WDR1, MMRN1, FGG, HBE1, EPB41, HSPA8, SELENBP1, PFN1, ACTN1, HBD, FLNA, CA2, VCL, APOC3, SERPINC1, PKM, GPLD1, SPTB, MYH9, PGK1, TUBB4B, ITGA2B, F2, PRDX6, PRDX2, PLEK, GSN, ECM1, TPI1, GP1BA, SOD1, BLVRB, BPGM, CAVIN2, CAT, CA1, HBB, PNP, FGA, KNG1, TMSB4X, C1RL, ITGB3, SERPINA5, YWHAZ, SPTA1, TLN1, TPM4, ALAD, CST3, ALDOA, LTF

Column: mmc2.xlsx-OmGel_quantified_proteins-Gene_names
Caption: Supplementary data 2
Genes (60): CFL1, WDR1, SERPINA5, NIF3L1, TPM4, TUBB4B, ANK1, TMSB4X, RAP1B, F2, TLN1, HSPG2, CDH5, SELENBP1, PLEK, MYH9, SOD1, ALAD, BPGM, APOC3, ECM1, TPI1, CA2, PFN1, YWHAZ, LDHB, TAGLN2, LTF, CST3, ALDOA, SPTB, MYL6, FERMT3, PGK1, PRDX6, FLNA, PRDX2, CLU, HBD, FGA, SPTA1, CAVIN2, HSPA8, PKM, SERPINC1, CAT, FGB, MMRN1, FGG, SLC4A1, EPB41, BLVRB, KNG1, GSN, CA1, ATRN, VCL, HBB, PNP, HBA1

Column: mmc6.xlsx-Cancer_cell_Omgel-Matrigel_DEqM-gene_name
Caption: Supplementary data 6
Genes (2382): RANBP9, ATP1A1, SF3A3, MSN, RPL27, MACROH2A1, SRP68, HSDL2, ATP6AP2, SUMF2, AIFM1, ATL3, TST, DDX24, DHX16, CLPP, BAG3, RPA3, TBL3, CAPG, DNAJC9, RPS5, RBM3, XAB2, MRPL37, SCAMP2, PRPSAP1, EXOC7, MRPS35, PSME2, MCM7, ARHGAP1, LNPEP, ARPC1B, TOP2B, HIBADH, PEX19, PC, HDDC2, FKBP4, ME1, RPL14, DDX21, TIMM44, SKIC3, DDX6, TEX10, AQR, GPI, POP1, SEC63, BYSL, EEF1A1, KLC2, DLGAP4, TXNDC12, MRPL49, SPC24, EIF2B5, AK1, NUP93, STUB1, SMARCD2, DENR, SPTLC1, CUL1, PDCD2L, CYCS, ACOT2, UBE2T, SEC23IP, USP9X, ICAM1, MAP1S, ISYNA1, VPS16, SRSF9, USP14, JPT1, NIBAN1, TBCE, ADK, CNOT4, AGFG1, TBL2, CDK11B, PUS7, CAVIN1, EEA1, OTUD6B, TRAF2, DDX56, CLGN, RCN1, CPSF6, PRMT1, UTRN, GSS, CTTN, NPM1, NOP56, IPO8, GTF3C5, RAB3D, AAK1, U2SURP, TMEM205, ABHD14B, PPME1, HDGF, POLR2E, ALDH5A1, VAPB, AP3S1, DHX30, WDFY1, DYNLRB1, PPIL1, FKBP15, HTT, SFPQ, ACOT7, SRRT, PNKP, PELP1, SRP9, VPS51, RPL31, COX5B, GBE1, NHP2, CCT8, UTP20, FDXR, CALR, TMEM214, UPF2, PSMD13, CUL4A, CD9, PBDC1, DNAJC7, AATF, PPM1A, MGST1, YTHDF2, NUDCD2, EPRS1, FXR2, CCT4, MRPL24, ALCAM, PYGB, NAGK, PURA, DDX1, CLTA, USP24, GNB1, SNX5, CACYBP, SYMPK, CIRBP, COPS8, SRSF5, PAK1IP1, DHX29, RBM8A, TRMT6, SRSF6, CPPED1, GALK1, SNRPD3, TIMM50, GLB1, DNAJC5, ACBD3, TOMM70, LRSAM1, ALDH1B1, SON, PCYT1A, HTATSF1, THUMPD1, WDR77, GAPVD1, PSMC3, SNRNP200, MRPS26, APEH, PXN, CDKN2A, SRP72, SET, RPL24, GAK, GADD45GIP1, RPL12, WNK1, ZC3HC1, ZC3H7A, COX4I1, DLD, MAGED2, GPALPP1, MIF, RAB10, CERT1, PTK2, PHLDB1, RPS15, BPNT1, PRDX3, STXBP1, RBM19, PARVA, BAG6, TRIM32, PSMA2, ADD1, FTSJ3, NDRG1, TMED1, PPT1, PPP1R7, SPTBN1, SUCLA2, ATG4B, DDX27, VARS1, VAC14, DRAP1, LARP4B, PSMD11, HMGA2, SMCHD1, AHNAK, PFDN2, NSUN2, NUP214, HS2ST1, ATG7, SMC3, NUCB1, NPLOC4, IGBP1, PCID2, ZNF207, VRK1, UTP15, EIF2AK2, DEK, RPS11, PDLIM4, TUBB8, PSMB2, VIM, POLR1G, DYNC1LI1, UBE4B, HCCS, STT3A, SGTA, RECQL, GOT1, HERC4, AAMP, CHMP4B, NONO, RPRD1B, RIC8A, MCCC2, UFD1, CDC123, WDR26, H1-0, ABCD3, SMARCB1, NUP155, CPOX, LIG1, RPS4X, ITGA6, AACS, EFTUD2, NCOA5, NDRG3, ACAD9, BTF3L4, TXLNG, DPM3, AHCY, SUPV3L1, EIF1AY, MAGT1, AGL, PITRM1, EZR, NIT2, PDHB, SUPT5H, PPP5C, ARL2, FERMT2, UFSP2, RPS8, ATP5F1B, MGMT, COPG1, RBM27, WTAP, NUP188, GET4, DHRS7B, CDV3, CTNNBL1, PITPNB, UFM1, HSPA4, ITGAV, DTYMK, SRSF1, RPL10A, YBX1, CNOT12, ATP5ME, NFU1, SRSF11, TIPRL, MRPL38, PANK4, POLR2G, TMOD3, FASN, PQBP1, ACAA1, NRBP1, NUDC, MTPN, CAMK2D, TCP1, LMAN2, PAPOLA, RPS3, SOAT1, TTC27, AP2B1, SMS, QDPR, PGM1, HADHA, ARPC3, SNRPN, HACL2, RBM17, PTMA, STAU2, RAB23, EIF3M, MRPL16, SNX27, NDUFA2, RPL35, GEMIN5, DHFR, VAMP7, CLNS1A, ATAD1, AKR1A1, DDX3X, SF3B5, GPT2, IQGAP1, EIF4G2, BAG2, EIF3K, NDUFA5, KPNA2, PAK4, DDTL, FUS, LIG3, LYPLA1, PMVK, HNRNPL, MRPL3, RABEP1, PSIP1, RPL19, MRPS2, SLC12A2, HMGCL, DDT, ZNF622, PRDX4, SDF4, SYPL1, TIMM23B, KCTD12, HSP90B1, XPNPEP1, RPL23, RBBP4, UBA6, ARL3, RRM1, RAI14, POFUT1, DNAJC8, MDC1, MFF, CKAP4, ATL2, RO60, HINT1, HNRNPH3, CDC23, NUP210, ENOPH1, THRAP3, IPO4, LEMD3, ACOX1, GOT2, CD2AP, SCYL1, ECI2, PFKP, UBE2I, ZPR1, PCBP1, PSMA3, KHDRBS1, PGLS, PPP1R18, STOML2, GEMIN4, ZNF326, XRCC6, MRPS25, PODXL, TCAF1, MCM5, CSNK1A1, LSS, PDHX, PGM3, GDI1, NXN, GTPBP10, NSDHL, SF3B2, KIF22, RPS2, SACM1L, CUL2, PTGES3, SEC13, COLGALT1, PARP4, CZIB, ECHS1, YWHAE, FYTTD1, ISY1, ARAP1, CLTC, ANKFY1, CDK2, RSF1, SGPL1, OSBP, DDX39B, DDB1, CBL, PLCG2, THOC1, SLAIN2, CAPZA1, EEF2, MAP1B, AAMDC, STRIP1, RPL34, EIF4B, YTHDF3, ELP3, EPHX1, MRPS18B, SEC23A, RPL13A, ABCE1, DHX9, PWP1, IKBIP, SEC23B, WDR6, DHX8, WDR44, NUP133, PPP2R2A, CDKN2AIP, CD2BP2, GNA11, NUP98, GNB2, PI4K2A, MCM6, PKP2, CHP1, PPP3CA, IRGQ, VAV2, PAICS, GPD2, MYDGF, HEATR3, RPL36, ANP32B, ARFGEF1, TAF15, REEP5, GTF2E1, PITPNA, SNRPF, SEH1L, BCKDHA, TFG, FAHD2B, KRT18, GBF1, CCDC6, ZNF428, PRKRA, BANF1, PDIA4, VPS53, NUP54, SEC24B, RPS17, RPS9, ADRM1, SNX12, TFRC, PLS3, PGM2, RRBP1, ATP6V1G1, PCNP, ACTG2, FKBP10, RANBP1, PSMD9, DNAJA3, DDOST, MRPL15, SCCPDH, RAB13, EIF2S3, EIF4A1, MCCC1, SRPRA, RPS12, LSM14A, CSNK2B, NLN, UCK2, WDR43, MCAM, ZNF787, ABCF3, SNRNP70, MTX1, SMARCC2, PNO1, SNRNP40, ANLN, G6PD, PSME4, PLK1, TARS2, NSFL1C, DARS1, HADH, LAMP1, KPNB1, RPLP0, ARHGEF7, EIF3G, CARM1, VPS26A, GFUS, SKIC8, RAB8A, SCRN1, KYAT3, HNRNPH1, NKRF, CSRP2, TBC1D5, FANCI, PSMC4, PFKL, GSK3B, PSME1, RBM25, HAT1, RPS10, GNL2, NUDT21, RBM12, RANGAP1, NIPSNAP1, NCSTN, CLPTM1, CPNE1, RFC4, APRT, GTF2F1, PRPF19, NCAPG, RGS10, LANCL2, PRPF31, HDAC1, IPO9, MAPK1, EDF1, RPL18, MRPS34, AKAP8, RPL30, ASPSCR1, OSBPL11, ME2, FKBP1A, HMCES, EWSR1, MRPS28, IPO5, UBR5, UQCRQ, UBQLN4, ACTR3, ERO1A, GTF3C3, WDR12, SLC25A1, UROD, TFB2M, TWF2, SAMM50, ERAL1, CERS2, EFNB1, SMG1, ADSS2, BRAT1, POGZ, PPAT, PCYOX1, SMNDC1, ECI1, BRIX1, TIMM23, LGALS3BP, ZC3HAV1, PPP4R2, TAGLN, RRS1, STRN, PITHD1, PSPH, TBCA, BAIAP2, NFS1, DBR1, RPL37A, RPS28, GATD1, DLAT, PIK3R4, EIF1AX, PNN, ERLIN1, EXOSC8, PDIA3, OPTN, GSTO1, PTGES2, SRM, ACAT1, HSP90AA1, EPN1, RBM10, COPA, PPIB, CAV1, GDI2, AK2, AKR7A2, TMEM165, CUL3, EIF3F, GMFB, NAA25, DDX42, GET3, ECPAS, LRPAP1, MBOAT7, TOP1, TRIM25, MYL12A, CYRIB, PDCD5, NOP14, AUP1, LSM2, ATP5MG, NELFE, SARNP, ROCK2, NOL6, YWHAG, NCAPD2, FARSB, RPS14, AARS2, GNAI1, MRPL12, CISD2, SLC16A1, TM9SF2, POLD2, MAP2K1, NT5E, SEC22B, ACADVL, PSMA5, TMX2, ARID1A, HBS1L, DBI, RPS6KA3, PTPN23, LSM12, ACO1, ETHE1, IPO11, CRIP2, NAPG, MRPL13, CYB5R3, RUVBL1, STX7, TMEM109, SAR1A, CDC73, CIP2A, IK, NDUFV2, CORO1B, HSD17B11, RAB3GAP2, VDAC3, XPO1, DPYSL2, SCAMP3, RHEB, CDC42BPB, GTF2I, COG2, EIF3C, PATL1, RMDN3, FNDC3B, PPA1, SNX2, TOMM34, ATP6V1H, TSG101, RNF20, PTBP3, RAD50, SNX4, GLRX3, CSTF3, RABGGTA, SEC24A, DNAJA2, ZGPAT, CNN2, EDC4, SYAP1, NACA, APMAP, SNAP23, PDPR, ACOT9, PPIF, ACOT1, TRIP6, POLR1E, KIF11, OGFR, ENSA, PACS1, PRKAA1, PSMD8, PAWR, SRRM1, EPS15, LZTFL1, TELO2, BRD4, NOSIP, EIF3B, TM9SF4, NAE1, LMNB1, THOC2, LRRC47, ILK, RPN1, PHACTR4, NDUFS3, SETD3, TIMM9, TSPYL5, RBM42, APEX1, QPRT, TPM2, CCNB1, HSD17B4, RPLP2, RAB7A, ELOB, HEATR1, RARS1, WBP11, CTNNA1, RRP7A, RTN4, SVIL, SMC1A, RHOT2, KPNA6, UBE2V2, OGDH, WDR3, SEC31A, NUDT5, RPA2, HARS1, UQCR10, ALDH3A2, KDM2A, NHLRC2, SFXN3, SSR4, NCAPH, ETF1, SRP14, FHL1, CDK5, SRI, TUFM, WDR46, GATAD2A, GID8, HLTF, SPATS2, RER1, MRPL43, SYNJ2BP, P4HB, SLC1A5, SNRPD1, CYFIP1, EXOSC10, SMARCE1, CDK5RAP3, GPKOW, MTDH, RAB14, STOM, SSBP1, DDX50, DNAJB11, MSI2, YY1, PES1, GNS, ABCF2, DERA, CRABP2, HNRNPA3, TBL1XR1, SCRIB, ACTN4, RBM14, PDXK, ACTA2, NASP, CLIC4, SCYL2, HMGCS1, ATIC, ILF2, STXBP3, CPNE3, DDX17, HSPBP1, MYBBP1A, ACSL4, STAM2, MFN2, ARPC2, PPP1R8, SRP54, CDK1, CCS, COPZ1, MYOF, PACSIN2, THOC3, SEPHS1, PEPD, LARS1, PBK, CSTF1, DDX20, CLCC1, POLDIP3, CBX3, NCKAP1, GNPNAT1, GSTM3, AP3M1, WASHC5, SAFB, VAMP3, NTMT1, DSG2, PARK7, MYO9B, WASHC4, PPA2, SPART, HSPA5, RTF1, DHX15, FDFT1, MAD2L1, UBA2, ISG15, SDHB, RAD21, BASP1, LIN7C, TLN2, TARDBP, TCEA1, SRRM2, RACK1, AIDA, ANKMY2, ZC3HAV1L, FAM3C, NANS, NPTN, UGGT1, DPP3, AHNAK2, HSBP1, DLG1, FAHD2A, BABAM1, GSTK1, HSPB1, NT5DC1, ATP5PD, WDR11, EIF2S3B, VPS33A, MRRF, NGDN, CDC5L, USP48, MRPS5, PSMC2, PDCD11, M6PR, MAVS, XPO7, PLS1, OAT, ASPH, HMGB3, DYNC1I2, PIGT, IQGAP2, DDAH2, FAM120A, XRCC1, SEC61B, OCIAD1, RPL32, CLASP1, PAFAH1B3, CHERP, BOLA2, TMX1, METTL3, DECR1, ELAVL1, CCDC86, MAT2A, MRPL14, COX5A, SLC25A11, ATP1B3, OLA1, ARHGDIA, OCRL, ABI1, SRSF3, RPL27A, FABP5, AGK, LDHA, RSU1, NLE1, DNAJB12, AGPS, PPP1CB, EBNA1BP2, SKP1, CDC37, LUZP1, RAC1, POLR2C, XRCC5, P3H1, TRMT1, LRPPRC, HNRNPF, SRPRB, SNRPB2, HDAC2, TRRAP, AHCYL1, SNW1, RAB1B, DIMT1, HK1, TXNRD1, METTL1, STXBP2, TK1, PPP6R3, OPA1, RFC3, CNOT3, PSMC6, COPE, EIF2B3, CAPRIN1, SSU72, DDX18, BICD2, LPP, PPIA, ELAC2, MOV10, RRP15, HSPA4L, ASNS, SMPD4, VPS35, TBC1D13, HK2, RPL18A, RPL7A, XPOT, NUCKS1, ASH2L, PDAP1, UBXN4, GLO1, TUBG2, MT-CO2, CYB5R1, CAPZB, DNPEP, BZW1, EXOC2, HSP90AB1, GRHPR, SAE1, OSBPL8, GGH, RANBP2, DCTN4, MPHOSPH10, CAPZA2, NNT, AP1G1, NIBAN2, MMAB, CDK9, ANAPC7, PSMG1, IMPDH2, FLNC, TIMM8A, RAB32, UBE2NL, RBM39, SHC1, RPS6, NUP88, TARS1, ETFA, ITGA3, PYCR1, HECTD1, NDUFS1, GOLGB1, GNL1, DDX47, CCDC9, GLOD4, PABPN1, APOL2, ATG3, RELA, RPS18, SNRPB, SLC7A5, COPB2, MRPL1, MTR, NME1, GNPDA1, RIF1, LAS1L, UAP1, LUC7L3, PCCB, MRPS27, CEBPZ, PMPCB, ECH1, MRPL28, GAA, TRIP11, RAB1A, HNRNPM, PHF5A, CAPNS1, DOCK7, TNPO3, ZNF598, BCAR1, TBCB, MON2, MTCH1, GNL3L, PRPF8, STMN1, PDXP, OXSR1, C1QBP, TMED10, SRPK1, TOMM22, TSNAX, PPM1G, SPDL1, IFT25, SPR, TUBB6, STX12, USP5, ALDOC, USP10, EIF3A, EIF6, COPS6, PDCD6IP, BAIAP2L1, NAA10, KPNA3, RPS24, SNRPC, TYMS, FKBP3, NOC4L, PICALM, TRMT10C, SART3, MYO1E, RPS13, ALDH7A1, ITGB1, FDPS, CRTAP, IDH2, STRAP, EEF1G, CPSF3, RFC1, DPYSL3, ACSL3, SRA1, MAP2K2, U2AF2, EIF2S2, SMARCA5, CNOT1, FAM50A, HNRNPA0, KHSRP, TRNT1, RAB5C, DNAAF10, GCLM, NDUFV1, HSPA1A, GMPPB, RIPOR1, CD59, PSMD10, UQCRC1, INF2, MTHFD1L, WDR18, ZFR, MTHFD2, BLMH, UMPS, HSPA1B, UTP6, CSNK2A2, SPECC1L, PGRMC1, PTBP1, KRR1, AP3B1, ADH5, TMCO1, POR, NUCB2, HUWE1, PRPSAP2, LMNB2, ACTA1, RAB34, PMM2, PPP6C, CDC42, TACC3, NT5C2, AHCTF1, RNMT, PLRG1, CBX5, SNU13, GNG12, MTAP, CD99, UBE2Z, PHIP, COPS3, NIT1, RAE1, PPID, UQCC1, KIF14, HSD17B12, UBQLN2, PNPT1, AMPD2, MTHFD1, EIF3D, CTNNB1, BIRC6, CORO1C, PPP1R2B, MSLN, VPS50, DDX10, H1-5, UCHL1, PIH1D1, SBNO1, KIAA1217, RPL28, NAPRT, MIA3, GTF2F2, TOMM40, SLC25A22, PSMB1, RPS23, SNX3, TPR, PHB1, ATXN2, EIF2A, AP1M1, ACAT2, GALNT2, GCN1, PFAS, EIF3H, CAPN2, COPS2, EIF3E, GIPC1, SRSF10, MARCKSL1, THOC6, PYCR2, IGF2R, KIF4A, HGS, INTS3, PAPSS1, LASP1, JUP, STT3B, WDHD1, MCM4, ACADM, ATP5PB, PSMB5, LAMTOR5, PRRC2C, RNH1, RIPK1, PGAM1, ZYX, YARS2, BROX, CDK11A, PREP, RPL35A, RTRAF, NUCLEOLIN, PA2G4, STAMBP, PSMC1, PGRMC2, AP2M1, GMNN, ILKAP, DDRGK1, ZNF638, CSK, BCAP31, MAP2K3, ANKHD1, CDK6, CRKL, TTLL12, CCDC80, EIF3J, MCTS1, RPAP3, TTC1, DYNC1LI2, NELFB, OXCT1, PYCR3, SYNE2, TAB1, RAB18, LACTB2, CBR1, TPP2, MRPS14, HNRNPUL1, ATP2A2, TJP2, HEBP2, MDH1, USP15, SWAP70, NDUFA9, RCC1, USP7, NMD3, FKBP5, RAB11FIP5, DNAJC10, TSLIG3A, NUB1, PRP4K, PSPC1, RALA, UBE2O, NUP37, WDR74, PSAT1, DAZAP1, RBBP7, RRM2, PDXDC1, EXOSC6, ERAP1, CHMP1A, ATP5F1A, MTOR, KIFC1, MRPL9, PRKCD, PSMA7, RTCB, OGA, PFDN5, HNRNPAB, UBFD1, HIKESHI, HNRNPH2, NUSAP1, PSMD14, PRRC2A, SH3BGRL3, MYCBP, URB2, PDS5B, NSF, SRSF7, PARP1, AGAP3, EHD1, DNTTIP2, VPS45, RPS26, SCP2, NCBP1, SLC25A5, PPP1R12A, EIF5B, LAP3, COPS5, MAP7D1, SHMT1, GFPT1, PFDN6, PRKAR2A, SH3GLB1, ACO2, GRIPAP1, LARS2, MTCH2, ARL6IP1, ZCCHC8, VTA1, DKC1, LYAR, SND1, EMD, NDUFA8, HNRNPLL, DSTN, ACIN1, PGD, FAF2, EIF4G3, ADAR, TSN, PSME3, UBE2K, AASDHPPT, POLR2A, CCAR1, SLTM, RPL23A, ERLIN2, LARP1, RHPN2, ASRGL1, UBE2L3, QKI, RRP9, NDUFB10, UTP14A, NAXE, UBQLN1, TMA7, DHCR24, SEL1L, UQCRFS1, SLC25A3, RAB5B, SMC2, PRKCI, TMEM33, NUDCD1, HNRNPUL2, NUFIP2, TOR1AIP2, NQO1, EIF4H, BAZ1B, DYNLT1, PCMT1, UBE2S, FASTKD2, BTAF1, SUMO1, CPSF7, HMOX2, IARS1, YARS1, ARPC1A, CD151, KIF5B, CCT3, EXOC4, CPSF2, ACACA, PABPC1, RBM28, MRPL22, PLAA, DLST, BCAM, RBM15, HDHD5, CYB5B, TPX2, HMGA1, MRPL39, PSMA4, CRYZ, SLC25A12, ARF4, PGP, GYS1, DDX23, POLD1, RPS20, SH3PXD2B, SEC24D, SEC62, SEC16A, ARHGAP29, ORC3, GALE, TTK, ADNP, SCFD1, TSFM, MMS19, DPF2, PSMB7, SF3B6, SLIRP, CAD, PHF6, GSR, DDAH1, HNRNPD, ALYREF, PTMS, MRPS9, TMEM70, NUP160, MRPS6, SFXN1, CPSF1, FAM114A1, RACGAP1, UBA1, POLR1A, ITPR3, NOL7, MRPL53, FXR1, EIF3I, AIP, IPO7, LRWD1, RBM12B, RPS25, ERP29, CCT6A, PALM2AKAP2, COA7, MPI, HYOU1, PEA15, PAK2, ECE1, STK10, UPF1, SAFB2, ASCC3, RAB21, NFKB2, NCLN, ATP6V1D, RPL22, TP53RK, ACTR2, SSB, ABHD10, PTGR1, IDE, DUSP23, CTPS2, RPS3A, RPL7L1, MEMO1, IMPA1, PIK3C2A, GMPPA, GLYR1, MYO1B, ZMYM4, VPS29, WDR36, RNF213, RBM34, GART, EPHA2, RABGAP1, ARPC4, PDS5A, SCARB2, ALDH2, UQCRC2, HAGH, PFDN1, YWHAH, DAD1, CYP51A1, ATP5PO, ARHGEF2, PDLIM7, TUBG1, RPRD2, GPS1, NUP62, MRPS22, ACLY, PRDX5, PDIA5, NDUFAF4, ACP1, ACTC1, TIAL1, TPT1, PRDX1, RCC2, TBC1D9B, HSD17B10, UBR4, CSE1L, RNF40, MCM2, HEBP1, FKBP2, FARSA, RPL15, H2AZ1, ITCH, CCT5, IVD, EMG1, FBXO7, SUB1, GTF2B, CSNK2A1, OTUB1, MYH14, IRF2BP2, RAB35, RNF214, PPP1CA, CCDC124, SNX9, VPS25, LSM4, STRN4, SMC4, GOLGA2, ABCF1, PLCB3, LBR, SMARCC1, PNPO, DOHH, HADHB, ATP5PF, NOP2, ESYT1, RBM22, PHGDH, ARFGAP2, MIX23, SUPT6H, APP, CLIC1, AHSA1, FH, CTBP2, MRPS23, DCPH1, TUBA4A, DCXR, G3BP1, BKGD, DNAAF5, LARP4, GNE, COPS7A, MYADM, TUBA1C, NDUFS8, ITPA, DHX37, HP1BP3, SCAMP1, PDLIM5, LAMTOR1, PAFAH1B1, GOLM1, MTX2, PSMB3, PARN, DHPS, ATP6V0D1, CCT7, AP2A1, GNL3, IMPDH1, TXN, YKT6, AKAP8L, CPT1A, RDH11, NOB1, UGDH, SNX6, COPS4, CNDP2, UFL1, NAP1L4, MVP, EMC2, CC2D1B, DCTPP1, LRRC40, KNTC1, RCN2, PTPN1, DDX5, PEX14, LSG1, ARCN1, TXNL1, CDC20, NOC2L, TMPO, PABPC4, YTHDF1, RPS7, ARFGEF2, PAX8, FAH, IDH3A, ZC3H18, VASP, AFG3L2, EIF2B2, ARMCX3, ARPC5, CAND1, PPP1R14B, CMPK1, NECAP2, RAB3GAP1, RFC2, RPSA, PHPT1, PRXL2A, PSMC5, BCLAF1, ATP5F1D, SLC25A10, MDH2, GORASP2, NRDC, THOP1, DDX46, ELOC, AP3D1, TRIP13, NELFCD, PPFIA1, IARS2, CTBP1, IGF2BP3, TBC1D15, PFKM, PDLIM1, PDIA6, MRPL50, H2AZ2, ANP32E, RIOX2, UTP4, DAP3, PSMD5, KIFBP, MECP2, FBXL18, GLMN, UPF3B, KPNA1, TRIR, RPL5, CAPN1, FNTA, FTO, DDX19A, TBCD, KIF2C, RTF2, MYG1, SHMT2, LONP1, SCAF4, ROCK1, RPS15A, SART1, DYNLL1, LSM3, ZW10, GIGYF2, PSMD7, DRG1, DYNLRB2, FBL, XPO5, GTF3C1, VCPIP1, FUBP3, DRG2, ALDH9A1, PLIN3, DPM1, HACD3, H1-2, GSK3A, SLC25A24, PEBP1, RPL3, DHX36, BIN1, MOGS, ATXN10, GSPT1, TES, H1-10, MYLK, SUCLG2, DIAPH1, SLC2A1, SEC24C, PPP1R2, CALU, NPC2, TIMM8B, TKT, SRP19, SDAD1, PHB2, MRPL4, KRI1, AK4, GOPC, ADPRS, SNX1, EIF3L, CKB, PSAP, PCNA, SRSF2, LARP7, ATAD3A, PAPSS2, NHERF1, NUP205, UBA3, SUCLG1, GRB2, POLR1C, BUB3, UBE4A, DBN1, RSL1D1, SSRP1, CDC42EP4, FSCN1, PSMD3, ZC3H11A, MRPL44, MANF, CNOT9, CFL2, NUP35, CLIP1, CHTOP, MRTO4, GTF3C4, EFHD2, CTPS1, NBN, ATP6V1B2, UBTF, USP8, RPS21, TGOLN2, DDI2, ATP5F1C, RIGI, UBE2M, IDH3B, RPL8, TUBGCP2, PRPF4, KTN1, EIF2S1, DYNC1H1, IDH1, NOP16, CHCHD3, PPIL4, EIF2B1, ARFGAP3, TRA2B, GPX1, RBMX, GLG1, CBS, ATP6V1A, RPS27, NOLC1, DNAJC13, PSMB4, SMU1, CNOT10, TSR1, WASF2, NDUFS2, ABCB7, RPLP1, OCIAD2, SNRPA1, CHCHD2, SUPT16H, HPRT1, HINT2, NOL11, MYO6, H4C1, KPNA4, C11orf98, ISOC2, STIP1, MLEC, SEC61A1, NES, VDAC2, NUP43, PTRH2, FTH1, DARS2, NIFK, UCHL5, RAD23B, DNAJB1, EIF4A3, SORD, NELFA, TUBB3, GPATCH4, ASMTL, GOLGA3, RPS19, AK6, RPS16, ARMC8, MAD1L1, CYC1, PMPCA, HSPA9, WDR5, PRKCSH, IFI16, CD44, PPCS, SF3B1, NOL9, DUSP3, POLR2B, MVK, U2AF1L4, ATP6V1E1, CARMIL1, FNDC3A, GOLIM4, NAA15, SHTN1, MYL12B, ERH, SKIC2, GRWD1, PRPF3, GNAI2, ATOX1, TXLNA, PGAM5, HMBS, ATP2B1, VDAC1, TP53BP2, KARS1, U2AF1, GATAD2B, CNP, NEK9, FKBP9, YLPM1, UQCRB, EHD2, ZC3H15, MRPS31, TOP2A, BOP1, RHOG, DCUN1D5, TMEM263, PRPF6, YWHAQ, CAB39, NTPCR, FLOT2, TFAM, TCERG1, ZMPSTE24, PDHA1, PTPRF, VPS18, ESD, NXF1, SARS2, DPP9, RAB6A, UBE2N, PDCL3, PSMD4, PPP4R3A, CC2D1A, RDX, SAP18, FAM162A, GTPBP4, SLK, NOC3L, EML4, NARS1, WARS1, ACSL1, YME1L1, AAAS, SF3B3, EIF5, PTPN12, CDH2, MRPS7, BCAS2, GBP1, CHD4, TPD52L2, PTCD3, RFC5, TECR, KGD4, RPL7, EXOC3, NPEPPS, MED15, GMDS, EXOC5, PSMB6, ABRAXAS2, USP28, COASY, RRP12, NCK1, CSTF2, CTNND1, ZNF148, NMT1, CHMP5, PTK7, MIPEP, METAP1, UCHL3, HSPE1, METAP2, UBLCP1, COPB1, FAM114A2, CORO7, RPL4, LYPLA2, PSMD12, MARCKS, CCAR2, HSPD1, RUVBL2, PDE12, NAA50, RPL9, TRAP1, IGF2BP2, CKAP5, SNRPA, NDC80, EPS8L2, GANAB, BCAT2, SCPEP1, GNAI3, FAF1, ELP1, STX5, ATP6V0A1, DCPS, PSMA1, COTL1, RPS6KA1, RAB2A, ARHGEF1, OSGEP, RPRD1A, LETM1, STAM, NUP153, DIAPH3, ATP1B1, PUS1, HIBCH, CASP8, CARHSP1, NAPA, LTA4H, SF3A1, RPL21, MAP4, AIMP2, CLPB, PSMF1, PRCC, RAN, ABCC1, PPP2R1A, FHL2, HMGB1, HDLBP, FLOT1, SAMHD1, OSTF1, TNPO1, CSDE1, NDC1, AKAP9, GRPEL1, EIF4A2, RPL10, EDC3, HMGB2, ACTR1A, DHX38, BAX, ALDH18A1, OSBPL9, AK3, INPPL1, CCDC88A, TIMM13, TMED2, SF3A2, RPL13, SIN3A, QTRT2, RALY, MRPL11, CHORDC1, MESD, HGH1, CHAMP1, CSRP1, MED23, TWF1, WRNIP1, PPAN, HSPA2, EPS15L1, PTPA, VAT1, PWP2, DHX57, CS, AKR1B1, TPMT, RPL17, UBXN1, NUTF2, NDUFAB1, WDR82, MATR3, EEF1E1, RUFY1, GLUD1, MSH6, SLC25A13, MTREX, STRBP, PYGL, FHOD1, CCT2, SMARCA4, PRMT5, PON2, FASTKD4, MAP4K5, ZNRD2, CMTR1, PLPBP, APPL1, DCTN2, ANP32A, UQCC2, VCP, RRP1B, BZW2, MAPRE1, AARS1, CANX, RNF114, ARL6IP5, EEF1B2, USP39, EIF4E, TPD52, CNPY2, KIF20A, QTRT1, DNPH1, IRF2BP1, CPT2, POLR2H, RPP30, MRPL20, KDM1A, TALDO1, NOP58, HMGN1, CUL5, IDI1, EHD4, UBE3C, PSMD6, ARF6, HNRNPA2B1, PCK2, SH3GL1, MCM3, HSPA14, HEXB, BMS1, SOD2, USO1, EIF3CL, CAP2, PSMD2, TMEM43, RPL6, POLR1B, PPIH, ERGIC1, CRNKL1, PPP2R5E, SQSTM1, KEAP1, GPHN, CLPX, TRIM28, NAT10, TP53BP1, RPA1, XRN2, PEF1, ATP6V1C1, PDP1, EGFR, TUBB, PSMD1, NUP85, BLVRA, ERP44, OXA1L, RTCA, ENO2, PAF1, PPP2R5D, DNAJA1, LRRC59, SBDS, DIDO1, AIMP1, EXOSC9, RAVER1, EXOSC3, TSLIG3B, SDHA, ENO1, ASL, GLRX5, ST13, CLTB, GSTP1, ATP2B4, VBP1, DCAF13, RPF2, EMC1, NNMT, SPCS2, DIABLO, MRE11, CSNK2A3, MEPCE, MTA2, NAMPT, BCL10, DCAF7, TRAPPC3, ZRANB2, RRP1, TRUB1, SH3BGRL, PIP4K2C, PAFAH1B2, PRKAR1A, ADSL, BUD31, PIN1, ABHD11, MDN1, UBAP2, ARMC6, CETN2, CIAPIN1, GGCT, RNPEP, DHCR7, CLUH, PSMA6, CCDC50, HEXIM1

Column: mmc4.xlsx-OmGel_Matrisome_Pts_in_Myo-Matr-Gene_names
Caption: Supplementary data 4
Genes (151): S100A16, PLXDC2, PLAT, PPBP, COLEC12, COL6A3, SERPIND1, FBLN1, EFEMP2, BGN, AEBP1, SERPINA5, NID1, HPX, ITIH3, COL6A1, ANXA11, VTN, LAMA4, COL12A1, COL14A1, VWA5A, CTSD, F13A1, FBLN2, S100P, ANXA1, TGFBI, COL4A1, SERPINF1, MMRN1, VWF, SERPINC1, CTSG, EMILIN1, ADIPOQ, S100A9, MFAP5, LAMA5, LAMB2, PLG, NID2, CRELD2, MMRN2, ANXA5, LGALS1, ITIH5, S100A10, SERPINA6, FBLN5, CSTA, CLEC3B, THBS1, S100A13, DCN, KNG1, COL1A1, CTSS, ABI3BP, LAMA2, S100A6, SERPINA7, SERPINA4, EFEMP1, FMOD, PXDN, ANXA6, SERPINB9, COL15A1, S100A11, CTSB, OGN, FBN1, CLC, AMBP, EMILIN2, COL3A1, AGRN, ANXA4, CTSC, ASPN, VWA1, PRELP, COL1A2, ELANE, PLOD2, SERPINA3, CTSZ, SERPINB1, MATN2, COL18A1, CD109, TINAGL1, ECM1, S100A1, CTSA, HCFC1, HSPG2, ANXA7, THBS4, CSTB, LAMC1, TNXB, SERPINH1, DPT, F13B, FN1, TGM2, AGT, SPON1, COL6A2, COL6A6, LMAN1, MFGE8, TNC, POSTN, CST3, S100A12, SERPINB6, PZP, LRG1, SERPINF2, VCAN, MMP8, LAMB1, ITIH1, ITIH2, SFRP1, A2M, S100A8, C1QC, ITIH4, MMP9, PLOD3, HRG, SERPING1, FGB, LGALS3, ANXA3, S100A4, LUM, COL4A2, CPN2, PODN, FGG, PCOLCE, C1QB, FGA, F2, CSPG4, SERPINA1

Column: mmc5.xlsx-OmGel_OmMet_Proteomes-Gene_names
Caption: Supplementary data 5
Genes (1002): SPTBN1, TYMP, GPX4, NUCB1, HK1, LMAN2, DDOST, UBE2I, SERPINA3, NDUFS1, PUF60, H4C1, COL4A1, PDLIM7, ARHGDIB, PGM5, ACTG1, SEC31A, PGRMC2, PRDX3, CFL2, SHMT2, VDAC3, ASAH1, SNRPA, DLD, TIMM13, CD63, RAB2A, SPON1, TGFB1I1, FH, STX7, PPIB, NID1, ARHGAP1, EEF1E1, HRG, RPL14, MAPK1, NIPSNAP3A, ITIH2, RPL27A, ATP5PB, RPS9, MT-CO2, SKP1, BTF3L4, CALD1, UTRN, ENO1, TRAP1, RUVBL1, VWA1, HSD17B11, SLC25A24, ECM1, OGDH, SERBP1, SLC25A1, HNRNPA3, PYGB, LAMA5, EZR, HCFC1, NUMA1, SCCPDH, MACROH2A1, CD74, OLA1, DNAJB11, SUPT16H, CSE1L, RPS3A, C1QBP, H1-5, HNRNPL, EIF4A2, NDRG1, PPP1R7, MAP1B, PPP1CB, ETF1, GANAB, SRPRB, YWHAH, SURF4, PARP1, LIMA1, HNRNPAB, KANK2, SUB1, CAPRIN1, MYOF, PYGL, RAB5B, TPM4, GSTO1, VIM, LGALS3, CAMK2D, LETM1, BDH2, WDR1, ABCA8, MMRN1, SNU13, RPL15, GNG12, EHD4, CYC1, CYB5R1, PCBP2, OXCT1, PHB1, STOM, DCTN2, PARVA, PCCA, COL6A6, HSP90AA1, APCS, CPSF6, KHDRBS1, THY1, GLG1, ASPN, ESD, PEBP1, RCN1, RECQL, IMMT, NT5E, SQOR, LONP1, DBT, FLNC, PTGFRN, VAPA, FUBP1, OPA1, DNAJB1, RPL23A, RPL8, ARF4, AIMP1, KIF5B, HSPA2, CCT2, SRRT, COX4I1, PGAM1, CRYAB, ARPC2, ETFA, PDIA4, PPIF, MCCC1, CA1, CNN1, PPIA, MATR3, KPNB1, MPO, AP2A1, RPL28, SDHA, MYH14, RPL5, SUCLG1, RPS5, RAB10, CFH, PICALM, NNT, VPS35, RPS11, ILF2, SERPINB1, SUCLG2, BGN, ANXA7, PPA1, ATP5F1C, HARS1, ANXA5, CNN3, PGK1, KTN1, NEXN, RRAS, DENR, NUCLEOLIN, A1BG, ATP5PD, RBMX, S100A8, MRPL12, AIFM1, HPR, VTN, PFKP, FGB, AGT, ATP5MF, FLOT1, ARPC5, SYNM, CAVIN3, PECAM1, OGN, SNRNP200, CDH13, C4BPA, AMBP, SUN2, DCN, ITIH4, ANXA6, MCTS1, DYNC1I2, ATP5F1A, COL1A1, CYRIB, PPP2R1A, CTSD, COL3A1, MYL9, ALDH2, MLEC, UGP2, S100A9, NMT1, SCP2, MAOB, FLNA, DERA, COPB2, ACADVL, KRT19, CYB5A, RPSA, BSG, HBD, RSU1, RPS23, ASS1, LMNB1, NUTF2, LDHA, PA2G4, COPA, PLOD3, HP1BP3, AP2M1, ATP5F1B, RPS19, LARS1, NACA, ACADS, HDGFL3, LPP, HNRNPF, TUFM, PCK2, FKBP10, HK2, ARPC4, SEC13, CDC5L, LAMC1, HYOU1, PDHB, PRDX2, KHSRP, SMARCC2, PACSIN2, SSR4, DHX15, C3, SFPQ, RPS20, EFEMP1, CLEC3B, RALY, HLA-C, C5, THBS4, DARS1, LMNB2, APOL2, TMX1, A2M, SOD2, RPS4X, S100A1, SAMHD1, COL1A2, SNX6, HNRNPUL2, LMNA, PSMA5, MFAP5, CKAP4, RPS12, TAPBP, PTMA, BANF1, PSAP, RPS8, AHCY, CAND1, PFN1, PRDX6, THBS1, ITGA7, PFKL, PSMD1, PGRMC1, PDHA1, CES1, SLC3A2, LEMD2, PCMT1, TLN2, SPTA1, HSPG2, F2, PDCD6IP, RPS21, PRKAR2A, C4B, PODN, LIMS1, ECH1, CRYZ, AP2B1, SNX9, IPO7, CTSB, GPI, AP1G1, ACTN4, SH3BGRL, MTHFD1, BCAP31, CNP, LRRC59, TGFBI, PHB2, PRKAR2B, C8G, ALDH3A2, TGM2, RAB7A, CORO1A, COL4A2, AKR1A1, S100A13, TMED9, TRIM25, RNASE3, ATP5PF, PDLIM3, PDIA5, ISG15, SMC3, PPP1CA, BZW1, HBG1, ERP29, RPL18, NID2, SMC1A, CORO1C, SLC25A6, LSM4, CAV1, SERPINA1, FKBP3, IARS2, RTN4, STAT1, EIF3H, NOP58, CYBB, HMGB2, ATP1A1, CP, TPR, CAPN2, RPL6, CANX, GC, RP2, ACAA2, H1-0, P4HB, RDX, NUDT21, ANP32E, TOP2B, C1QC, SORBS1, PSMC3, FKBP2, NAP1L1, RAB1B, RPL17, HIBADH, APOC2, SCARB2, CNPY2, H1-3, TKT, ACLY, LUM, ACSL1, PSPC1, EIF2S2, S100A6, ORM1, LSP1, SEC23A, ACAD9, LCP1, ACAT1, UQCRC2, CAPG, ALDH1A1, HNRNPC, S100A11, RPS6, PDHX, RRBP1, OLFML3, RALA, RPL13, MAPRE1, RPLP2, CTSG, PCCB, EFHD2, RPL24, PLG, PALLD, ENO2, CD81, POSTN, YWHAZ, LRRC47, TAX1BP3, GPD1, CYB5R3, EIF4G1, HLA-DRA, DES, ADH5, GSN, SEC22B, RPL7, RPS18, FGG, TRIM28, ISOC2, B2M, PSMC6, TNS1, LAMB2, NIPSNAP2, COX5B, DPT, STRAP, TAGLN, SPTB, HNRNPA2B1, RNH1, MYLK, STIP1, CORO7, SLC25A3, RTRAF, ANK1, DYNLL2, GOT2, RPL7A, ALYREF, COPG1, MECP2, ALDH1B1, AK2, HBA1, C1S, SPTAN1, DNAJC13, FIS1, AHSG, ITGB1, STEAP4, CD163, RPL11, NDUFA10, CAVIN1, NPLOC4, ACOT9, HSD17B12, SEC24D, OLFML1, ISLR, RPS16, ASPH, ERLIN1, BCKDHA, EEF1D, COPZ1, HNRNPH1, SLIRP, CTTN, ALDH7A1, MGST1, MMRN2, ACACB, ACTR3, SF3A1, CS, COL6A2, DPYSL3, HSD17B10, PPL, PLIN4, EIF6, IQGAP2, NDUFV2, NONO, NNMT, SRSF3, CLU, PDLIM1, ANP32B, EPRS1, AK3, PML, FHL1, PLEKHO2, DNM1L, NPM1, CPA3, TF, HNRNPH3, TPP1, ARPC1B, UQCRC1, OSTF1, EEF2, CAP1, TOMM70, RACK1, ATP2B4, VCAN, HP, ACTG2, TAGLN2, BLVRB, ANXA11, VCP, SELENBP1, SF3B2, RBBP7, EEF1B2, AZU1, ANP32A, RPL22, APOA1, HPX, HNRNPK, GNAI2, UGGT1, SACM1L, LMOD1, MYO1D, ANXA1, MTAP, FN1, LAMP2, TMED2, RUVBL2, AK1, PRKCSH, HSPB6, SRP14, NAGK, COPB1, DYNC1H1, DDB1, NARS1, H1-4, VAT1, LCN2, UBE2L3, CD59, FABP5, CNDP2, RPS14, ARHGDIA, RPS25, ATP6V1B2, C1QB, EIF3B, FAM3C, GAPDH, TPD52L2, CTNNB1, NSF, PGM1, PARK7, SF3B3, FBLN1, ARCN1, AOC3, DSTN, C1R, RAN, HBB, TNC, AEBP1, SLC4A1, PCYOX1, TNXB, HSD17B4, EIF4H, FERMT2, CYFIP1, VDAC1, XRCC6, CTNND1, RPL9, ACTR2, MCAM, HADH, TXN, GSTP1, PCBP1, APOB, APOE, FMOD, HSPD1, DDX39B, LAMA4, PURA, ECI1, TMOD3, CHMP4B, LAP3, DDX1, SAE1, HADHB, ECHS1, IMPDH2, ATP5F1D, FBLN2, DLST, FKBP9, TFRC, PLS3, ABCE1, UBA1, SSRP1, TPI1, SF3B1, CMA1, RETSAT, GNAS, CTSZ, LMAN1, S100A10, RARS1, APMAP, GALNT2, VAMP3, NME1, C9, CSRP1, HDLBP, HNRNPD, APOC3, ESYT1, TCP1, WARS1, RPL4, RAB5C, HSPA8, ACO2, CBX3, BST2, CTNNA1, APOH, CLIC4, SRSF2, CKB, ALDOC, VDAC2, IFI16, PRKDC, LRPPRC, SLC25A11, HSPA9, RAP1B, PSMA4, VPS4B, HSP90AB1, CLTC, DHX9, NAXE, CDC42, CCT4, SFN, HNRNPR, SSBP1, MSN, RPS15A, SDHB, IDH1, TPT1, NDUFA8, HNRNPM, ICAM1, SYNCRIP, ADH1B, PSMD14, COX5A, FBL, LGALS3BP, ACIN1, ATP5PO, AGRN, ABI3BP, HNRNPU, GPNMB, DEK, RPS24, YWHAG, PRDX5, EMILIN2, FBN1, ACO1, CHCHD3, TOP1, F13A1, LTA4H, YWHAE, ADAR, SNRPD2, BCAM, VCL, ME2, DLAT, LAMB1, ATL3, ATP5MG, ATP6V1A, PRPF40A, RPL18A, CAVIN2, APRT, TUBB4B, API5, CA2, RPS3, IDH2, LASP1, TOR1AIP1, H1-10, RBMXL1, TMPO, SNRPD3, POR, RHOA, PRELP, H2AX, PDXK, EEF1G, FBLN5, EIF4A1, GLO1, MNDA, HSPA5, RPN2, INF2, SERPING1, NDUFV1, APOA2, TTN, ANXA4, TUBB, PHGDH, TTR, FSCN1, RPL23, ACSL3, SLC2A1, CD36, CORO1B, IQGAP1, EFEMP2, DHRS7, RPL10, SRSF7, CCDC47, RPL19, CCT7, LRP1, HADHA, NAPA, SERPINH1, SNX5, DKC1, ADD3, PTBP1, PSME1, GPX3, TARS1, ITIH1, SERPINF1, DDX17, DBN1, CAPN1, COL18A1, SRP9, H1-2, SOD1, PRDX4, CYCS, TMEM43, ALDOA, GGT5, PSMA1, YWHAB, SRSF1, SF3A3, GDI2, SRP72, PRXL2A, CALU, NCKAP1, ALDH6A1, CCT5, RPL30, MDH2, PDIA3, ARPC3, PKM, CLIC1, CAPNS1, PFKM, APOA4, CAT, ALDH18A1, RPN1, MYO1C, HSPA4, ERLIN2, SNRPA1, RAB1A, TALDO1, PRDX1, ACAA1, ATP2A2, MYH10, GSTM3, RPS7, PRPF8, MARCKS, PCOLCE, GNAI3, ITGA1, MDH1, ABHD14B, LUC7L2, MYL6, TLN1, ZYX, HSPA6, YWHAQ, HNRNPH2, CCT8, PRPF19, GDI1, FABP4, AP1B1, CCT6A, LYZ, EPB41L2, FASN, APEX1, LTF, DDAH2, HDGF, MIF, DECR1, COX7A2, ILF3, BASP1, HSDL2, EPHX1, ATP1B3, PLEC, COL6A1, C4A, SNRPD1, ACTR1A, RAB14, MMP9, FLNB, RPL3, ITGB2, CNN2, CALR, RPL12, DNAJA2, AHNAK, YARS1, PTGR1, NDUFAB1, RRAS2, MANF, CFB, GPX1, NUP93, PZP, FGA, ALDH4A1, CHD4, COL12A1, CD14, KCTD12, SND1, PLIN1, NDUFA5, ITGAM, PDIA6, PTGES3, ADD1, TUBB6, U2AF2, UQCRB, S100A4, TMT1A, EIF2S1, PKLR, HCLS1, TUBA4A, NIBAN2, CSTB, BPI, PGD, EMILIN1, XRCC5, GNB2, PSMD12, MVP, EHD2, GSTK1, EFTUD2, HBG2, PDLIM5, RPL10A, ILK, GNB1, TFG, MXRA7, VWF, FBP1, EIF4A3, U2AF1, MYH9, ELANE, LGALS1, PPP1R12A, HSP90B1, MAOA, SRSF10, CCT3, JCHAIN, ALB, TXNDC5, REEP5, KRT18, PC, TMED10, CFL1, ECHDC1, COL6A3, FTL, SLC25A5, HSPB1, COL14A1, LDHB, FERMT3, PTGIS, COL15A1, GNA11, RPS2
